Gene lists read by software from the paper's tables and supplementary files (Rummagene). Names were converted to human gene symbols, whatever the organism studied; row order is not kept.

Genes (5): HERC5, IFI44, GAPDH, RSAD2, IFIT3
Column: Table_2.XLSX-qRT-PCR-Target_Name
Caption: Click here for additional data file

Genes (100): ZNF608, CEACAM6, CGB8, FLT3, IFI27, PLXDC1, NEDD4L, ANK1, C9orf78, IL18R1, TCF7, FCMR, TGM2, EPSTI1, ANXA3, FECH, LTF, IL1R2, LCN2, PFKFB2, CD163, KNL1, KLRB1, MIMS2, CA1, IL18RAP, EEIG1, HEPACAM2, LEF1, RNASE3, PLEK2, ASPH, XK, CTSE, OLR1, RUNDC3A, CD40LG, VSIG4, H3C8, IFI44L, RAP1GAP, GCNT4, CRISP3, CD28, TMEM204, SORT1, HP, TCN1, HERC5, GMPR, DEFA3, MAOA, H2AC13, CEACAM8, MPO, CLC, HBD, SH2D1B, DEFA4, SLPI, DDX60, TMOD1, GPR183, SERPINB10, IFIT3, ARG1, OLFM4, TENT5C, RSAD2, BPGM, RNASE2, RRM2, ANKRD22, KLRF1, UBE2O, IFIT1B, AHSP, ABCA13, TPST1, GRB10, KLRC3, MMP8, MS4A3, MYBL1, DAAM2, MACIR, CTNNAL1, FKBP5, CMPK2, OLAH, CD177, TRIM58, ARHGEF12, ELANE, FCER1A, BPI, IFI44, SPTB, TMIGD3, NCOR2
Column: Table_1.XLSX-Sheet1-Supplementary_Table_2_137_differentially_expressed_genes_in_GSE99967
Caption: total of 137 DEGs were identified, including 84 up-regulated genes and 53 down-regulated genes (**Supplementary Table 2**)  Click here for additional data file

Paper: PMC8574154
